Source: Rummagene, which extracts columns of genes from supplementary tables. Genes are given as human symbols even where the study used another organism, and not in the table's order.

Genes (5): CDC42, RAC2, ROBO1, ROBO2, SLIT2
Column: copd-14-2145.nxml--Gene_name
Caption: were synthesized by Sangon Biotech Company (Shanghai Co., Ltd.). Primers used are shown in **Table 2**  Details for primers of miceSLIT2ROBO2ROBO1CDC42RAC2B-ACTIN

Paper: PMC6756575
